Paper: PMC10364405
Gene lists read by software from the paper's tables and supplementary files (Rummagene). Names were converted to human gene symbols, whatever the organism studied; row order is not kept.

Column: 41065_2023_293_MOESM5_ESM.docx-0-Gens
Caption: From Tsvetkov et al.'s work, we identified **1**  Additional file 5: Supplementary Table 1. Lifestyle-related questionnaire
Genes (19): MTF1 LIAS NFE2L2 ATP7A NLRP3 PDHA1 DLST GCSH LIPT2 PDHB LIPT1 DBT SLC31A1 FDX1 CDKN2A ATP7B DLAT GLS DLD
